Paper: PMC10316567
Source: Rummagene, which extracts columns of genes from supplementary tables. Genes are given as human symbols even where the study used another organism, and not in the table's order.

Column: 12935_2023_2974_MOESM1_ESM.docx-3-Name
Caption: China and PE150 (Illumina, USA). The results of this sequencing are listed in Table **S1**  Additional file 1 (Table S1-S4)
Genes (6): BAX, CD63, CD9, CDK4, MEF2A, TSG101
